Paper: PMC3024228
Source: Rummagene, which extracts columns of genes from supplementary tables. Genes are given as human symbols even where the study used another organism, and not in the table's order.

Column: 1471-2148-11-4-S1.XLSX-Human-Table_S4_PIPK_and_related_sequences_used_in_multiple_sequence_alignment_file_S4_and_Fig_7_as_identified_by_OTU_label
Caption: PI4K type III (PI4KIII) kinases form the largest homologous group which collectively comprise of **1**  Additional file 1Accession numbers of protein sequences used in phylogenetic reconstructions. NCBI or EMBL accession numbers associated with the operational taxonomic labels (OTUs) for multiple sequence alignments in Additional files 2-5 which were used in phylogenetic reconstructions for Figures 2, 3, 4 and 7  Click here for file
Genes (11): PRKDC PIK3C2A PI4KB PIK3CA PIK3C2G PIK3C3 PIK3CG PIK3CD PIK3C2B ATR PIK3CB
